Paper: PMC9473477
Gene lists read by software from the paper's tables and supplementary files (Rummagene). Names were converted to human gene symbols, whatever the organism studied; row order is not kept.

Column: 10528_2022_Article_10280.nxml--Gene
Caption: database to generate a PPI network, setting the minimum required interaction score (MIS) to 0.1**5**  Information of the 10 hub genes screened by PPI network analysisKCNA2KCNJ4CACNA1ACACNA1ENALCNKCNA5CACNA2D1TRPC1TRPM3KCNN3
Genes (29): TRPC1, TRPM3, KCNA2, GABRD, CNGB1, ANO2, KCNT2, CATSPERD, SCN1B, CACNA1E, ASIC4, KCNA5, TRPM1, TRPV5, KCNN3, NALCN, SCNN1B, AQP9, GJA4, AQP10, CACNA2D3, KCNJ4, KCNG2, CACNA1A, GJB5, CACNA2D1, CHRNA2, GRIK5, CHRNB2

Column: 10528_2022_Article_10280.nxml--Gene_symbol
Genes (10): KCNA2, KCNA5, CACNA1E, KCNN3, CACNA2D1, TRPM3, TRPC1, KCNJ4, CACNA1A, NALCN
